Paper: PMC9151447 (part 2 of 2)
Gene lists read by software from the paper's tables and supplementary files (Rummagene). Names were converted to human gene symbols, whatever the organism studied; row order is not kept.

Column: mmc3.xlsx-Downregulated_Composite_module-ID; mmc3.xlsx-Downregulated_Composite_module-Gene_symbol
Caption: Table A3
Genes (8): BCL6, FOS, MYOD1, POU2F1, POU5F1, RAD21, RARG, YY1

Column: mmc3.xlsx-Upregulated_Composite_module-Gene_symbol
Caption: Table A3
Genes (14): HAND1, LEF1, MAFK, MECOM, NFKB1, NR3C1, PGR, PKNOX1, RUNX2, SNAI2, TCF3, TCF7, TCF7L1, YY1

Column: mmc3.xlsx-TFs_from_all_downregulated_gene-ID
Caption: Table A3
Genes (256): ABL1, AR, ASCL1, ATF4, BACH1, BACH2, BATF, BCL11A, BCL6, BHLHE40, BHLHE41, BMAL1, BRCA1, CBFB, CEBPA, CEBPB, CEBPD, CEBPE, CEBPG, CLOCK, CRTC2, CRX, CTCF, CTNNB1, CUX1, DDIT3, E2F1, EP300, ESR1, ESR2, ESRRA, FOS, FOSB, FOSL1, FOSL2, FOXA1, FOXA2, FOXA3, FOXG1, FOXL2, FOXM1, FOXO1, FOXO3, FOXO4, GATA1, GATA2, GATA3, GATA4, GATA6, GCM1, GCM2, GTF2A1, GTF2A2, GTF2B, GTF2I, HAND1, HAND2, HBP1, HDAC2, HLF, HLTF, HMGA1, HMGA2, HNF1A, HNF1B, HNF4A, HNF4G, HOXA5, HSF1, HSF2, IKZF1, ING4, IRF1, IRF2, IRF3, IRF4, IRF5, IRF6, IRF7, IRF8, IRF9, ISL1, JUN, JUNB, JUND, LEF1, LYL1, MAF, MAFB, MAFF, MAFG, MAFK, MAX, MECOM, MECP2, MEF2A, MEF2C, MEF2D, MITF, MSX2, MXD1, MXD3, MXD4, MXI1, MYC, MYCN, MYF5, MYF6, MYOD1, MYOG, NANOG, NEUROD1, NFAT5, NFATC1, NFATC2, NFATC3, NFATC4, NFE2, NFE2L1, NFE2L2, NFE2L3, NFIA, NFIB, NFIC, NFIL3, NFIX, NHLH1, NHLH2, NKX2-5, NR1H2, NR1H3, NR1H4, NR1I2, NR1I3, NR2C2, NR2F1, NR2F2, NR3C1, NR4A1, NR4A2, NR5A1, NR5A2, NRF1, OTX1, OTX2, PARP1, PAX2, PAX6, PBX1, PBX2, PBX3, PGR, PKNOX1, POU2AF1, POU2F1, POU2F2, POU2F3, POU3F2, POU3F3, POU4F1, POU5F1, POU5F1B, PPARA, PPARG, RAD21, RARA, RARB, RARG, RBPJ, REL, REST, RFX3, RFX5, RUNX1, RUNX2, RUNX3, RXRA, RXRB, RXRG, SATB1, SHOX2, SIRT6, SMAD1, SMAD2, SMAD3, SMAD4, SMARCC2, SNAI1, SNAI2, SOX1, SOX10, SOX11, SOX12, SOX13, SOX14, SOX15, SOX17, SOX18, SOX2, SOX21, SOX3, SOX30, SOX4, SOX5, SOX6, SOX7, SOX8, SOX9, SPI1, SREBF1, SREBF2, SRF, SRY, STAT1, STAT2, STAT3, STAT4, STAT5A, STAT5B, STAT6, TAL1, TAL2, TBP, TBX2, TBX3, TBX4, TBX5, TCF12, TCF3, TCF4, TCF7, TCF7L1, TCF7L2, TERF1, TFAP4, TFCP2, TFE3, TFEB, TFEC, THRA, THRB, TP53, TP63, TP73, TRIM28, TWIST1, USF1, USF2, VDR, YY1, ZBTB16, ZBTB35, ZEB1, ZNF350, ZNF76, ZSCAN1

Column: mmc3.xlsx-TFs_from_all_downregulated_gene-Gene_symbol
Caption: Table A3
Genes (257): ABL1, AR, ASCL1, ATF4, BACH1, BACH2, BATF, BCL11A, BCL6, BHLHE40, BHLHE41, BMAL1, BRCA1, CBFB, CEBPA, CEBPB, CEBPD, CEBPE, CEBPG, CLOCK, CRTC2, CRX, CTCF, CTNNB1, CUX1, DDIT3, E2F1, EP300, ESR1, ESR2, ESRRA, FOS, FOSB, FOSL1, FOSL2, FOXA1, FOXA2, FOXA3, FOXG1, FOXL2, FOXM1, FOXO1, FOXO3, FOXO4, GATA1, GATA2, GATA3, GATA4, GATA6, GCM1, GCM2, GTF2A1, GTF2A2, GTF2B, GTF2I, HAND1, HAND2, HBP1, HDAC2, HLF, HLTF, HMGA1, HMGA2, HNF1A, HNF1B, HNF4A, HNF4G, HOXA5, HSF1, HSF2, IKZF1, ING4, IRF1, IRF2, IRF3, IRF4, IRF5, IRF6, IRF7, IRF8, IRF9, ISL1, JUN, JUNB, JUND, LEF1, LYL1, MAF, MAFB, MAFF, MAFG, MAFK, MAX, MECOM, MECP2, MEF2A, MEF2B, MEF2C, MEF2D, MITF, MSX2, MXD1, MXD3, MXD4, MXI1, MYC, MYCN, MYF5, MYF6, MYOD1, MYOG, NANOG, NEUROD1, NFAT5, NFATC1, NFATC2, NFATC3, NFATC4, NFE2, NFE2L1, NFE2L2, NFE2L3, NFIA, NFIB, NFIC, NFIL3, NFIX, NHLH1, NHLH2, NKX2-5, NR1H2, NR1H3, NR1H4, NR1I2, NR1I3, NR2C2, NR2F1, NR2F2, NR3C1, NR4A1, NR4A2, NR5A1, NR5A2, NRF1, OTX1, OTX2, PARP1, PAX2, PAX6, PBX1, PBX2, PBX3, PGR, PKNOX1, POU2AF1, POU2F1, POU2F2, POU2F3, POU3F2, POU3F3, POU4F1, POU5F1, POU5F1B, PPARA, PPARG, RAD21, RARA, RARB, RARG, RBPJ, REL, REST, RFX3, RFX5, RUNX1, RUNX2, RUNX3, RXRA, RXRB, RXRG, SATB1, SHOX2, SIRT6, SMAD1, SMAD2, SMAD3, SMAD4, SMARCC2, SNAI1, SNAI2, SOX1, SOX10, SOX11, SOX12, SOX13, SOX14, SOX15, SOX17, SOX18, SOX2, SOX21, SOX3, SOX30, SOX4, SOX5, SOX6, SOX7, SOX8, SOX9, SPI1, SREBF1, SREBF2, SRF, SRY, STAT1, STAT2, STAT3, STAT4, STAT5A, STAT5B, STAT6, TAL1, TAL2, TBP, TBX2, TBX3, TBX4, TBX5, TCF12, TCF3, TCF4, TCF7, TCF7L1, TCF7L2, TERF1, TFAP4, TFCP2, TFE3, TFEB, TFEC, THRA, THRB, TP53, TP63, TP73, TRIM28, TWIST1, USF1, USF2, VDR, YY1, ZBTB16, ZBTB35, ZEB1, ZNF350, ZNF76, ZSCAN1

Column: mmc3.xlsx-TFs_from_all_upregulated_gene-ID
Caption: Table A3
Genes (286): ABL1, APEX1, AR, ARNT, ASCL1, ATF3, ATF4, BACH1, BACH2, BATF, BCL11A, BCL3, BCL6, BHLHE40, BHLHE41, BMAL1, BMAL2, BTAF1, CBFB, CEBPA, CEBPB, CEBPD, CEBPE, CEBPG, CLOCK, CRTC2, CRX, CTCF, CTNNB1, CUX1, DDIT3, E2F1, EP300, ESR1, ESR2, ESRRA, FOS, FOSB, FOSL1, FOSL2, FOXA1, FOXA2, FOXA3, FOXG1, FOXL2, FOXM1, FOXO1, FOXO3, FOXO4, GATA1, GATA2, GATA3, GATA4, GATA6, GCM1, GCM2, GLI1, GTF2B, GTF2I, GTF2IRD1, HAND1, HAND2, HBP1, HDAC1, HDAC2, HLF, HLTF, HMGA1, HMGA2, HNF1A, HNF1B, HNF4A, HNF4G, HOXA5, HOXB1, HOXB7, HOXB8, HOXC6, HSF1, HSF2, IKZF1, ILF2, ILF3, ING4, IRF1, IRF2, IRF3, IRF4, IRF5, IRF6, IRF7, IRF8, IRF9, ISL1, JUN, JUNB, JUND, LEF1, LYL1, MAF, MAFB, MAFF, MAFG, MAFK, MAX, MECOM, MECP2, MEF2A, MEF2C, MEF2D, MITF, MSX2, MXD1, MXD3, MXD4, MXI1, MYB, MYBL1, MYBL2, MYC, MYCN, MYF5, MYF6, MYOD1, MYOG, NANOG, NEUROD1, NFAT5, NFATC1, NFATC2, NFATC3, NFATC4, NFE2, NFE2L1, NFE2L2, NFE2L3, NFIA, NFIB, NFIC, NFIL3, NFIX, NFKB1, NFYA, NFYB, NFYC, NHLH1, NHLH2, NKX2-5, NR1H2, NR1H3, NR1H4, NR1I2, NR1I3, NR2C2, NR2F1, NR2F2, NR3C1, NR4A1, NR4A2, NR5A1, NR5A2, NRF1, OTX1, OTX2, PARP1, PAX2, PAX6, PBX1, PBX2, PBX3, PDX1, PGR, PKNOX1, POU2AF1, POU2F1, POU2F2, POU2F3, POU3F1, POU3F2, POU3F3, POU4F1, POU5F1, POU5F1B, PPARA, PPARD, PPARG, RAD21, RARA, RARB, RARG, RBPJ, RELA, REST, RFX3, RFX5, RUNX1, RUNX2, RUNX3, RXRA, RXRB, RXRG, SATB1, SHOX2, SIRT6, SMAD1, SMAD2, SMAD3, SMAD4, SMARCC2, SNAI1, SNAI2, SOX1, SOX10, SOX11, SOX12, SOX13, SOX14, SOX15, SOX17, SOX18, SOX2, SOX21, SOX3, SOX30, SOX4, SOX5, SOX6, SOX7, SOX8, SOX9, SPI1, SREBF1, SREBF2, SRF, SRY, STAT1, STAT2, STAT3, STAT4, STAT5A, STAT5B, STAT6, TAF1, TAF10, TAF11, TAF12, TAF13, TAF4, TAF5, TAF6, TAF7, TAF9, TAL1, TAL2, TBP, TBX2, TBX3, TBX4, TBX5, TCF12, TCF3, TCF4, TCF7, TCF7L1, TCF7L2, TERF1, TFAP4, TFCP2, TFE3, TFEB, TFEC, THRA, THRB, TP53, TP63, TP73, TRIM28, TWIST1, USF1, USF2, VDR, YY1, ZBTB16, ZBTB35, ZEB1, ZNF76

Column: mmc3.xlsx-TFs_from_all_upregulated_gene-Gene_symbol
Caption: Table A3
Genes (287): ABL1, APEX1, AR, ARNT, ASCL1, ATF3, ATF4, BACH1, BACH2, BATF, BCL11A, BCL3, BCL6, BHLHE40, BHLHE41, BMAL1, BMAL2, BTAF1, CBFB, CEBPA, CEBPB, CEBPD, CEBPE, CEBPG, CLOCK, CRTC2, CRX, CTCF, CTNNB1, CUX1, DDIT3, E2F1, EP300, ESR1, ESR2, ESRRA, FOS, FOSB, FOSL1, FOSL2, FOXA1, FOXA2, FOXA3, FOXG1, FOXL2, FOXM1, FOXO1, FOXO3, FOXO4, GATA1, GATA2, GATA3, GATA4, GATA6, GCM1, GCM2, GLI1, GTF2B, GTF2I, GTF2IRD1, HAND1, HAND2, HBP1, HDAC1, HDAC2, HLF, HLTF, HMGA1, HMGA2, HNF1A, HNF1B, HNF4A, HNF4G, HOXA5, HOXB1, HOXB7, HOXB8, HOXC6, HSF1, HSF2, IKZF1, ILF2, ILF3, ING4, IRF1, IRF2, IRF3, IRF4, IRF5, IRF6, IRF7, IRF8, IRF9, ISL1, JUN, JUNB, JUND, LEF1, LYL1, MAF, MAFB, MAFF, MAFG, MAFK, MAX, MECOM, MECP2, MEF2A, MEF2B, MEF2C, MEF2D, MITF, MSX2, MXD1, MXD3, MXD4, MXI1, MYB, MYBL1, MYBL2, MYC, MYCN, MYF5, MYF6, MYOD1, MYOG, NANOG, NEUROD1, NFAT5, NFATC1, NFATC2, NFATC3, NFATC4, NFE2, NFE2L1, NFE2L2, NFE2L3, NFIA, NFIB, NFIC, NFIL3, NFIX, NFKB1, NFYA, NFYB, NFYC, NHLH1, NHLH2, NKX2-5, NR1H2, NR1H3, NR1H4, NR1I2, NR1I3, NR2C2, NR2F1, NR2F2, NR3C1, NR4A1, NR4A2, NR5A1, NR5A2, NRF1, OTX1, OTX2, PARP1, PAX2, PAX6, PBX1, PBX2, PBX3, PDX1, PGR, PKNOX1, POU2AF1, POU2F1, POU2F2, POU2F3, POU3F1, POU3F2, POU3F3, POU4F1, POU5F1, POU5F1B, PPARA, PPARD, PPARG, RAD21, RARA, RARB, RARG, RBPJ, RELA, REST, RFX3, RFX5, RUNX1, RUNX2, RUNX3, RXRA, RXRB, RXRG, SATB1, SHOX2, SIRT6, SMAD1, SMAD2, SMAD3, SMAD4, SMARCC2, SNAI1, SNAI2, SOX1, SOX10, SOX11, SOX12, SOX13, SOX14, SOX15, SOX17, SOX18, SOX2, SOX21, SOX3, SOX30, SOX4, SOX5, SOX6, SOX7, SOX8, SOX9, SPI1, SREBF1, SREBF2, SRF, SRY, STAT1, STAT2, STAT3, STAT4, STAT5A, STAT5B, STAT6, TAF1, TAF10, TAF11, TAF12, TAF13, TAF4, TAF5, TAF6, TAF7, TAF9, TAL1, TAL2, TBP, TBX2, TBX3, TBX4, TBX5, TCF12, TCF3, TCF4, TCF7, TCF7L1, TCF7L2, TERF1, TFAP4, TFCP2, TFE3, TFEB, TFEC, THRA, THRB, TP53, TP63, TP73, TRIM28, TWIST1, USF1, USF2, VDR, YY1, ZBTB16, ZBTB35, ZEB1, ZNF76

Column: mmc3.xlsx-Hyper_Downregulated_TFs-ID
Caption: Table A3
Genes (92): ABL1, AHR, ARNT, ARNT2, ATF1, ATF2, ATF3, ATF4, ATF5, ATF6, ATF7, CENPB, CREB1, CREM, CRTC2, E2F1, E2F3, E2F4, EGR1, ELF3, ELF4, ELK1, ELK3, ELK4, EP300, EPAS1, ERG, ETS1, ETS2, ETV1, ETV5, FLI1, FOS, GABPA, GABPB1, GLI1, HDAC2, HIF1A, HNF1A, HNF4A, HNF4G, JUND, KLF10, KLF4, KLF6, MAX, MEF2A, MTF1, MYC, NEUROD1, NFE2L1, NFIA, NFIB, NFIC, NFIX, NFYA, NFYB, NFYC, NHLH1, NR1H2, NR1H3, NR1H4, NR2C2, NR2F1, NR5A2, NRF1, PAX2, POU2F1, PPARA, RXRA, SMARCC2, SOX9, SP1, SP7, SREBF1, SREBF2, SRF, STAT1, TAF1, TFAP2A, TFAP4, TFCP2, TFDP1, TFE3, TOPORS, TP53, TP63, TP73, TRIM28, USF1, USF2, VDR

Column: mmc3.xlsx-Hyper_Downregulated_TFs-Gene_symbol
Caption: Table A3
Genes (93): ABL1, AHR, AHRR, ARNT, ARNT2, ATF1, ATF2, ATF3, ATF4, ATF5, ATF6, ATF7, CENPB, CREB1, CREM, CRTC2, E2F1, E2F3, E2F4, EGR1, ELF3, ELF4, ELK1, ELK3, ELK4, EP300, EPAS1, ERG, ETS1, ETS2, ETV1, ETV5, FLI1, FOS, GABPA, GABPB1, GLI1, HDAC2, HIF1A, HNF1A, HNF4A, HNF4G, JUND, KLF10, KLF4, KLF6, MAX, MEF2A, MTF1, MYC, NEUROD1, NFE2L1, NFIA, NFIB, NFIC, NFIX, NFYA, NFYB, NFYC, NHLH1, NR1H2, NR1H3, NR1H4, NR2C2, NR2F1, NR5A2, NRF1, PAX2, POU2F1, PPARA, RXRA, SMARCC2, SOX9, SP1, SP7, SREBF1, SREBF2, SRF, STAT1, TAF1, TFAP2A, TFAP4, TFCP2, TFDP1, TFE3, TOPORS, TP53, TP63, TP73, TRIM28, USF1, USF2, VDR

Column: mmc3.xlsx-Hypo_Upregulated_TFs-ID
Caption: Table A3
Genes (241): ABL1, AR, ATF1, ATF2, ATF3, ATF4, ATF5, ATF6, ATF7, BACH1, BACH2, BATF, BCL11A, BCL6, BMAL1, BRCA1, BTAF1, CBFB, CEBPA, CEBPB, CEBPD, CEBPE, CEBPG, CREB1, CREM, CRX, CUX1, DDIT3, E2F1, E4F1, EP300, ESR1, ESR2, ESRRA, ETS1, FOS, FOSB, FOSL1, FOSL2, FOXA1, FOXA2, FOXA3, FOXG1, FOXL2, FOXM1, FOXO1, FOXO3, FOXO4, GATA1, GATA2, GATA3, GATA4, GATA6, GTF2A1, GTF2A2, GTF2B, GTF2I, GTF2IRD1, HBP1, HDAC2, HLF, HLTF, HMGA1, HMGA2, HNF1A, HNF1B, HNF4A, HNF4G, HOXA5, HSF1, HSF2, IKZF1, ILF2, ILF3, IRF1, IRF2, IRF3, IRF4, IRF5, IRF6, IRF7, IRF8, IRF9, ISL1, JUN, JUNB, JUND, LEF1, MAF, MAFB, MAFF, MAFG, MAFK, MAX, MECOM, MECP2, MEF2A, MEF2C, MEF2D, MITF, MSX2, MYB, MYF6, MYOD1, MYOG, NANOG, NEUROD1, NFAT5, NFATC1, NFATC2, NFATC3, NFATC4, NFE2, NFE2L1, NFE2L2, NFE2L3, NFIA, NFIB, NFIC, NFIL3, NFIX, NFYA, NFYB, NFYC, NKX2-5, NR1H2, NR1H3, NR1H4, NR1I2, NR1I3, NR2C2, NR3C1, NR4A1, NR4A2, NRF1, OTX1, OTX2, PARP1, PAX2, PAX6, PBX1, PGR, PKNOX1, POU2AF1, POU2F1, POU2F2, POU2F3, POU3F1, POU3F2, POU3F3, POU4F1, POU5F1, POU5F1B, PPARA, PPARG, RARA, RARB, RARG, REST, RFX5, RUNX1, RUNX2, RUNX3, RXRA, RXRB, RXRG, SATB1, SHOX2, SIRT6, SMAD1, SMAD2, SMAD3, SMAD4, SMAD5, SMAD6, SMAD7, SMAD9, SMARCC2, SOX1, SOX10, SOX11, SOX12, SOX13, SOX14, SOX15, SOX17, SOX18, SOX2, SOX21, SOX3, SOX30, SOX4, SOX5, SOX6, SOX7, SOX8, SOX9, SPI1, SREBF1, SREBF2, SRY, STAT1, STAT2, STAT3, STAT4, STAT5A, STAT5B, STAT6, TAF1, TAF10, TAF11, TAF12, TAF13, TAF4, TAF5, TAF6, TAF7, TAF9, TAL1, TBP, TBX5, TCF3, TCF4, TCF7L2, TFCP2, TFE3, TFEB, TFEC, THRA, THRB, TOPORS, TP53, TWIST1, USF1, USF2, VDR, YY1, ZBTB16, ZEB1, ZNF76, ZSCAN1

Column: mmc3.xlsx-Hypo_Upregulated_TFs-Gene_symbol
Caption: Table A3
Genes (242): ABL1, AR, ATF1, ATF2, ATF3, ATF4, ATF5, ATF6, ATF7, BACH1, BACH2, BATF, BCL11A, BCL6, BMAL1, BRCA1, BTAF1, CBFB, CEBPA, CEBPB, CEBPD, CEBPE, CEBPG, CREB1, CREM, CRX, CUX1, DDIT3, E2F1, E4F1, EP300, ESR1, ESR2, ESRRA, ETS1, FOS, FOSB, FOSL1, FOSL2, FOXA1, FOXA2, FOXA3, FOXG1, FOXL2, FOXM1, FOXO1, FOXO3, FOXO4, GATA1, GATA2, GATA3, GATA4, GATA6, GTF2A1, GTF2A2, GTF2B, GTF2I, GTF2IRD1, HBP1, HDAC2, HLF, HLTF, HMGA1, HMGA2, HNF1A, HNF1B, HNF4A, HNF4G, HOXA5, HSF1, HSF2, IKZF1, ILF2, ILF3, IRF1, IRF2, IRF3, IRF4, IRF5, IRF6, IRF7, IRF8, IRF9, ISL1, JUN, JUNB, JUND, LEF1, MAF, MAFB, MAFF, MAFG, MAFK, MAX, MECOM, MECP2, MEF2A, MEF2B, MEF2C, MEF2D, MITF, MSX2, MYB, MYF6, MYOD1, MYOG, NANOG, NEUROD1, NFAT5, NFATC1, NFATC2, NFATC3, NFATC4, NFE2, NFE2L1, NFE2L2, NFE2L3, NFIA, NFIB, NFIC, NFIL3, NFIX, NFYA, NFYB, NFYC, NKX2-5, NR1H2, NR1H3, NR1H4, NR1I2, NR1I3, NR2C2, NR3C1, NR4A1, NR4A2, NRF1, OTX1, OTX2, PARP1, PAX2, PAX6, PBX1, PGR, PKNOX1, POU2AF1, POU2F1, POU2F2, POU2F3, POU3F1, POU3F2, POU3F3, POU4F1, POU5F1, POU5F1B, PPARA, PPARG, RARA, RARB, RARG, REST, RFX5, RUNX1, RUNX2, RUNX3, RXRA, RXRB, RXRG, SATB1, SHOX2, SIRT6, SMAD1, SMAD2, SMAD3, SMAD4, SMAD5, SMAD6, SMAD7, SMAD9, SMARCC2, SOX1, SOX10, SOX11, SOX12, SOX13, SOX14, SOX15, SOX17, SOX18, SOX2, SOX21, SOX3, SOX30, SOX4, SOX5, SOX6, SOX7, SOX8, SOX9, SPI1, SREBF1, SREBF2, SRY, STAT1, STAT2, STAT3, STAT4, STAT5A, STAT5B, STAT6, TAF1, TAF10, TAF11, TAF12, TAF13, TAF4, TAF5, TAF6, TAF7, TAF9, TAL1, TBP, TBX5, TCF3, TCF4, TCF7L2, TFCP2, TFE3, TFEB, TFEC, THRA, THRB, TOPORS, TP53, TWIST1, USF1, USF2, VDR, YY1, ZBTB16, ZEB1, ZNF76, ZSCAN1
